Paper: PMC8817008
Gene lists read by software from the paper's tables and supplementary files (Rummagene). Names were converted to human gene symbols, whatever the organism studied; row order is not kept.

Column: 41418_2021_914_MOESM25_ESM.xlsx-LQ-Unnamed_1
Caption: behaved as an outlier both in terms of LQ (Fig. S6B and Supplementary dataset **S18**)  Dataset 18
Genes (86): AAK1 AMOTL1 AR ARGFX ARID1A ATN1 ATXN7 BHLHA15 BMP6 BRD4 CELF3 CPEB2 CPEB3 CREBBP CROCC DDI1 EP300 FAM120C FOXA2 GIGYF2 GLG1 GOLIM4 GRIN3B HLX HOXD9 HTT IRF2BP2 IRS1 KCNN3 KMT2B KMT2C KMT2D LRCH4 MAML2 MAML3 MAMLD1 MED15 MEF2A MIDEAS MINDY1 MINK1 MRTFA NALF1 NCOA3 NCOA6 NCOR1 NFAT5 NOA1 NOTCH1 NUCB1 NUFIP2 PATL2 PAXIP1 PHC1 PHLPP1 PIEZO1 PPP1R14C PRDM15 PRRC2B R3HDM2 RABEP2 RBM33 RMND5B RNF181 RORC RUNX2 SATB1 SEC31A SHROOM4 SIK3 SMARCA2 SOWAHB STARD9 STXBP5 TCF20 TFEB TMCC2 TMEM63A TNRC6A TNRC6B TNS1 TOB1 TOX3 ZFHX3 ZMYND8 ZNF853

Column: 41418_2021_914_MOESM25_ESM.xlsx-LNI-Unnamed_1
Caption: behaved as an outlier both in terms of LQ (Fig. S6B and Supplementary dataset **S18**)  Dataset 18
Genes (83): AAK1 AMOTL1 AR ARGFX ARID1A ATN1 ATXN2 ATXN7 BMP6 CELF3 CHD1 CHERP CROCC DDI1 DENND4B DLX6 FOXJ2 FOXP2 GIGYF1 GIGYF2 GOLIM4 GRIN3B HTT IRS1 KCNN3 KMT2B KMT2C KMT2D LRCH4 MAGI1 MAML2 MAML3 MAMLD1 MED12 MED15 MIDEAS MINDY1 MINK1 MRTFA NALF1 NCOA3 NCOA6 NCOR1 NCOR2 NOA1 NONO NUCB1 NUFIP2 NUMBL PHC1 PHLDA1 PHLPP1 PLEKHM3 POLG PPP1R14C PPP1R18 PRRC2B RBM33 RMND5B RNF181 RORC RSPO1 SATB1 SCAF4 SHROOM4 SMARCA2 SOWAHB SP3 ST6GALNAC5 STARD9 SYSRN TBC1D5 TCF20 TFEB THAP11 TMCC2 TMEM63A TNRC6B TOB1 TOX3 USF3 ZFHX3 ZNF853

Column: 41418_2021_914_MOESM25_ESM.xlsx-PQ-Unnamed_1
Caption: behaved as an outlier both in terms of LQ (Fig. S6B and Supplementary dataset **S18**)  Dataset 18
Genes (44): AAK1 ABCF1 AMOTL1 ARID1A BMP2K BRD4 CDX2 CELF3 CHD1 CHERP FAM171B FOXJ2 FOXP2 FRMPD3 HTT KMT2C KMT2D MAGI1 MAML2 MED12 MED15 MIDEAS MMRN1 MYOCD NCOA3 NCOR2 NFAT5 NONO PAXIP1 PHC1 PHLPP1 PLEKHM3 PPP1R18 PRRC2B RAI1 RORC SIK3 SMARCA2 TCF20 TFEB TOX3 USF3 ZFHX3 ZNF384
